Paper: PMC5752532 (part 3 of 3)
Source: Rummagene, which extracts columns of genes from supplementary tables. Genes are given as human symbols even where the study used another organism, and not in the table's order.

Column: oncotarget-08-109436-s002.xlsx-Cancer_vs_CIN-Name_1
Caption: effect size < -2, respectively. The list of those DE genes is provided in **Supplementary File 1**
Genes (956): CRISP2 EPS8L1 TLE5 NR2E3 PFDN5 DUX1 CLCN1 RRAS BAD RPLP1 AP5S1 H3-3A IDUA MPST MAGIX EPHX2 CYP2R1 HLF DDT EFNA4 TREX1 WNT5A MGST2 UQCR10 ERN2 ALPG PIK3IP1 GFOD2 AKR7A2 NTN1 LZTS1 RPS12 KDM8 MEIS1 KCNJ2 MYOM2 SCNN1D ORMDL2 TST RPL13 SLC39A2 RPS8 ALS2CL FARP2 UBE2D4 PTK6 CMKLR2 HIGD1A CBY1 VWA8 GNAL APOBEC1 ASAP3 CHMP2B SFRP1 ST3GAL4 NHP2 FGFR2 GJB5 ACAD10 TNFSF9 MRPL57 UPK1A CHST4 RPL35 PSKH1 CHMP2A R3HCC1 PIGV HSPB1 TBC1D2 SFTPD HOXB6 MYL11 DPM3 ALAD KALRN PGAP4 BIN3 QSOX1 NUDT2 RPSA ATP5MC2 COQ9 CEP15 EXPH5 SHH PLD2 MBP NR2F6 SERF2 SYNGR1 EXTL1 RNF128 ANAPC15 MYL12B NSDHL S100A13 CPT2 TTC39A TUBA4B SPINK5 MROH7 MPPED2 ISL1 GRTP1 RPL13A SMARCB1 CPTP CD24 RNF186 TFF1 NME6 NDST2 EIF3L RBM47 HOXB3 EEIG1 CSHL1 PAK1 POLR2J TIMM17B APOB ZNF593 TMSB4Y KCNH6 MUC5B RNASEL UBB TRIM14 NPFFR1 DAPP1 RER1 TSPAN5 VPS13D MMP24 ATP6V1B1 HMOX2 PBX1 RPL7A SLC2A4 RPL12 YJU2 THAP4 SURF2 DNAJB12 NDUFA3 RBP3 BSPRY FGF17 RPL21 ENTREP1 SPATA6 WDTC1 ARMH3 COPS6 PTAFR ATP5ME MUC6 RPL36 A1CF EPB41L4A DDX25 ZNF85 KRT23 MAL HAAO MED18 RAPGEF3 TLR3 AZGP1 E2F4 CTSB GSTK1 SSNA1 MASP2 AP3S2 RUFY1 CBR4 SCGB1D2 TLE2 EDN3 EIF6 CYP4F12 CXCL14 CISH NDUFA9 MYCBP CLCN3 THOC7 CES2 AVPR2 UQCRQ MAPK8IP1 GREB1 NDUFA13 ATP5F1D NTN3 CAPNS1 LTB4R2 EFHC2 PAOX PCDH1 CRNN EIF2D EIF3K SNRPD2 PPFIBP2 BMP3 RPL36A DEFA4 POU3F1 COA3 TMEM184C RBPJL MRPL12 RPLP2 RMND5B MIPEP SLC16A6 TPSD1 ABCG4 ID2 IL20RA SH2D3A MREG ATP6V0E1 GABRB2 CYCS SCN2B FAABTP CCDC28B BMP7 ZNF426 CTDSP1 SARDH SST CDA SNX15 ZPR1 ZNF552 DCTN3 ISOC2 BCAN RAB1B CERT1 DLGAP2 ROGDI NLRX1 BAIAP3 STN1 ZNF253 CEACAM5 NDRG3 PAEP PYCARD MASP1 PITPNA HEBP2 RPS6KA4 ARG2 NKG7 ADGB AAMDC ATP5PD SMPD1 KCNA2 MRPS27 ADORA2B RFX2 GIPR TRMT9B KCNK5 APOM ZNF132 IZUMO4 ARHGAP1 CHP2 MYL10 NOS1 ZNF35 ABHD8 NABP2 TSPO RWDD1 ALKBH4 LGR4 CYP3A4 NDUFA2 ALDH4A1 TMEM179B FOLR1 NDUFB7 CALM3 CWH43 KCND3 INPP5K NDUFA7 SSBP2 PHYHIP JPH3 PAIP2B MRPL40 LILRA2 H3C1 GPR45 ADM2 NHERF2 MSRA MYH13 ROM1 DBT PITX3 CBR3 HIBCH ARHGAP32 GALK1 TRIM13 APEH ALDH9A1 ELOB POU4F3 TMEM8B SRGAP3 NOTCH2 FRMD4B TBX10 ZNF185 UFC1 SORBS2 SSTR4 TXN2 RPL18 CHAD TLR5 SEMA4A TJP3 ABHD11 FAM114A1 SELENOP TMPRSS4 RPS7 TP53AIP1 NDUFB2 CAST CNN2 RHD DALRD3 ELOVL6 CRHR1 RPL17 AKR1C2 MAPK10 NPAS1 GNA15 ALDH6A1 N4BP3 RPS11 PLLP PIN1 GSTZ1 DUOX1 NOP16 RAB3D DNAH3 MALL PCDHA10 CNDP2 NRTN SNPH GRWD1 MPZL2 LSM7 PTMA PGLS FAM53B BORCS8 FUT2 GSTM4 GULP1 FGFR3 DLG2 PPP2R1B UXT NANS KCNK15 ZDHHC3 RRAGD FAU VAMP8 ITGB7 WWOX HRH1 ALOX12 CCND1 DCXR HPGD SPTBN2 KRT4 GOT2 RPS18 UQCR11 PEX10 REN FAM174C DEFB1 AKR7A3 ACTR1A RPL22 ZNF557 CLEC3B CEACAM7 TMA7 ERBB3 AVEN ZNF91 RPL34 TFCP2L1 BBLN KLK14 TSNAXIP1 SC5D ST6GALNAC2 APRT HYI ESR1 ARHGEF10L ALDH2 NAT8 DNAH9 SCN5A GUK1 GALNT12 MRPS31 NT5M MYL6B AKR1A1 CBR1 ENDOU PIGQ RPL10A ABCB6 IL17RC SERPINB4 MRPL23 DHRS3 CRACDL FXYD3 CD160 TALDO1 ZER1 CLCA4 GOT1 C14orf132 CFAP410 PPCDC CA10 GFER ZC4H2 RPS26 PRL NDUFS4 IPO13 PPY FUT6 GMPPB SLC24A3 VSIG10 SERINC5 EI24 SH2D4A SLIT3 P4HTM MAP2K2 ZCCHC10 TULP1 ZNF440 FNDC8 GYS2 RPL23 ZNF688 LRBA BPIFA1 C8A PIR CEACAM6 PAX2 SRD5A1 CD8B COX5B PRKAR2A COL9A2 THEM6 HOXB13 ETV2 CYP2A13 GAL3ST4 RASSF7 CCDC134 DCPS S100A11 ARSF RAPGEFL1 CFD GGT1 NDUFS7 NT5DC2 CNGA1 STX8 BTF3 ECHDC2 FDFT1 RPS23 FBRS NDRG2 BTD TRADD CHGA DEFB4A H2BC13 WDR82 LRRC36 SNCG CTSG EXOC7 CLINT1 TF IL19 CYP27A1 CFAP68 TOLLIP GJB1 AR ATP5MC3 EPN1 NHEJ1 CYBA MSH3 ITPR2 ENDOG GLTP PLIN3 SMPD2 DUOX2 BLOC1S1 ALPP SLC35C1 ASL RNPEPL1 CYP4B1 OMP GPR37L1 ZNF646 SLC37A4 GJA1 HINT1 PRRG4 EPB41 MRPL22 ZC2HC1A PARP4 NPR1 ACP6 RASGRP1 MUC5AC ALDH5A1 NENF VWA1 PADI1 KEL HIGD2A GMPPA MRPS15 GNMT XCL1 ELOVL1 ITM2B SHMT1 FAXDC2 CYP3A5 SATB1 UBTF RPS25 MYD88 PLCH2 CLN8 BCAS1 FABP1 NUPR1 CDC42SE1 PTPA RPS13 PTH1R NDUFAF3 EIF3F CYP3A43 PACRG PTTG2 TAX1BP3 CPLANE2 EEF1B2 NOX5 LRCH4 POLR2I ASB8 LPAR6 COX6B1 MAOA TRIP10 CCDC106 DRD3 NAGK AZU1 GSR SEMA5A EDF1 FA2H TMBIM1 SACK1E CIAO3 HSD17B4 SOSTDC1 KCNS1 FGF14 DENND2D PTPRZ1 CYP4F3 S100A9 RPL41 PINK1 RARB CDS1 EYA2 TXN FHIT FKBP2 GRIK5 SMAGP FDXR NUCB2 SIDT2 CRYM GPLD1 CAB39L ZNF44 DNAJB2 MLPH TAOK2 ACE2 MGMT MAD1L1 MYRF RPL6 RGS10 DNAJC4 AIP ZG16 OCA2 SPRYD7 EBP VPS28 ALG12 RSPH6A HADH PCLO EMC3 RPL36AL MYCN UBA52 CCT8L2 KRT13 RPS3A ROBO1 APOBEC3F PCDH7 LPAR3 GPR157 LPA SPAG16 SNCB SAP18 GM2A ACAA1 CPPED1 KYNU RPL15 MYL5 SLPI TPCN1 TBX3 PDZK1IP1 IL18 BORCS6 SDK2 C1orf21 EPB41L1 ZNF667 NFKBIL1 DNALI1 RELA EIF4E2 SLC15A1 SRD5A3 PPM1F ARPC4 PGR COMMD9 KPNA6 HSD17B8 TRAPPC2L PLBD1 AQP3 KRT1 RPLP0 RPL14 AMBRA1 TACR1 SREBF2 ELP6 IDH3G SLC44A4 ICA1 ALDH1L1 VILL CRISP3 TMEM134 AGFG2 AURKAIP1 VSNL1 SLC6A20 PLXNA2 PNPO PLEKHA6 WFDC8 PHACTR4 SORT1 PGCKA1 TRIM29 ABHD17A ZNF358 ASIC4 RPL38 POLD4 TENM4 AKR1C3 UCHL3 SERPINB3 KRT19 TH WLS ZNF506 TNFSF15 ARPC2 CDH12 RPS5 PPP1R1A RPL11 RPAP2 PKIA SPACA9 SGSM3 CST3 LCN2 ATP6V1F PPP1R7 RPL19 NOP53 RAC3 MINDY1 TGM3 FLRT3 UTP14A MECOM ALOX5 WNT6 PRRG2 PRRX2 SCARA3 COA4 TRH AIRE HINFP RPL10L IGSF9B NDUFA6 ADRA2C RPL26 PGRMC2 PGAP3 NCR3 RGS12 RAB26 KLK5 ZBTB3 KIAA0513 SUCLG1 GPD1L ERBB4 SPAG7 MANF GPX2 RIMBP2 HP CRADD STYXL1 VAMP5 TSPAN31 ACBD4 ARRB1 IMPDH2 VAV3 KCNQ1 EML3 RPS6 ARL4D TWF2 EPS8L3 TRAPPC9 TIMM8B JMJD4 STRA6 ZNF671 NAALADL1 UQCRC1 GORASP1 THSD4 ANGPTL8 RPL23A LPO ARHGAP26 B3GALT4 NAAA GP9 ZNF528 PEMT NRG2 CD244 WNT7A SLC16A7 COX7B CH25H TRPV6 CXCR2 BARX2 ENTPD3 RPL29 NHLH2 RBKS ABR ADAM15 PIGH KLK11 PPP1R13B ATP5PO ESRRA STS SPINK2 VPS11 ZNF747 BBOX1 FYCO1 EPHB6 ATP5MG RPS10 LETM1 CRYL1 CSTPP1 LRRFIP2 BAG1 SHROOM2 BDKRB2 CCDC69 NPAP1 OXA1L FCER1A HOXB2 RPS20 HABP2 PRDX2 PDLIM1 CAMK1D ZNF350 C22orf31 ZNF394 TIMM13 ETHE1 MRPL34 KRT10 FHL2 DOK4 CA12 RPH3AL MFSD6 DNAJC17 TMED3 NDUFV2 NDUFS8 SLC7A4 NEUROG1 HSDL2 KCNC4 MANSC1 ZNF682 MAPKAPK3 MGST3 RNF113A ECSIT RPS6KA1 RIN1 MGAT3 TAF10 APOBEC3G GADD45GIP1 CDK2AP2 PURA PPP1R3C CD1C SLC48A1 ZBTB7B MRPS16 TNK1 NUDT18 IL1R2 UNC5B AP1B1 EIF3D FKBP1B SCNN1B TCTN1 ZHX3 ALDH3B1 ENDOD1 S100A8 MRPL49 SLC28A2 NF2 RPL27A CLDN8 PLCE1 LHX5 CEACAM1 ATP5MC1 TPD52L1 RPL32 STAP2 RPL4 TSHZ2 ASCC2 ACSM1 ATP5PF ABHD17B CA4 TMPRSS6 ZNF771 KIF1C NACA2

Column: oncotarget-08-109436-s002.xlsx-LSIL_-_HSIL-Name
Caption: effect size < -2, respectively. The list of those DE genes is provided in **Supplementary File 1**
Genes (346): NASP APOBEC3B LIG1 CDA PRC1 ANG PAFAH1B3 RIBC2 ZNF135 ADAMTSL4 HMGXB4 ZWINT WBP11 CDK1 PSME3IP1 JOSD1 CREB3 CHL1 CUTA TACC3 SRRT ERCC6L SIX2 TYMS MTHFD1 MDC1 PABPC4 TMEM255A ITPR2 CDK5RAP2 MPPED1 LPAR6 CDC20 TMEM97 KCNS1 SHMT2 ZNF672 TUBGCP3 ASS1 HOXB7 RANGRF CDK4 CCNE2 HAUS4 KNTC1 TRPS1 NARF KLHL23 AATF SMPDL3B POLE2 SSR2 MREG SOSTDC1 CCND1 S100A10 CLEC2B RREB1 TPX2 DSCC1 PARP1 GSTA4 IL13RA1 MCM4 SLC5A1 KRT6B SH3BP4 PAK5 B4GALT4 FERMT1 NNT ACO2 LMNB1 CELSR3 KRT14 PARP2 HMGN2 HMCES CDCA8 NELFCD SNRK IQCB1 SEC61A2 MBD4 MCM3 OPTN RALY ACTL6A CBX5 ASF1B TMEM243 CDC7 BLM WWC2 CDHR1 RBBP7 CBS DAP PLPP2 HADH UGT8 USP39 ALDH9A1 WNT16 MCM7 ADAM23 SGF29 TTI1 RFC4 SERPINE2 RANBP1 TTC31 CHAF1A DSN1 EML4 RPP25 RANBP17 MORC2 EPCAM RUFY2 VPS72 SLC12A6 CCHCR1 NCAPD3 IPO9 MKI67 CDK2AP2 DTL CDC42EP4 TRIM45 ENO2 LTB4R S100PBP CDT1 MAB21L4 NCAPD2 FOXM1 RPN2 SLC24A3 PTDSS1 TIMP3 TMSB15A PDIA5 CENPM AKR1B10 ZNF419 ITGB5 LSM2 HELLS MTCH1 FMO2 EMP1 CHEK1 DCTPP1 PLK2 POLE GREB1 DIABLO CDR2L HLTF CDC45 CDKN2C PIMREG FA2H POLD1 ECT2 HIRIP3 POLR3G PRKDC TBC1D1 TMPO EIF2AK1 MSH6 POLA1 MCM2 EAF2 RMI1 PTEN GLA CHEK2 CD47 FANCA FNDC4 CDK6 SNRNP25 CYP2J2 CYP7B1 FRMD4B NUBP1 LDLRAP1 SYCP2 PARD6A GLS2 DEK OIP5 GOT1 PXMP2 RPA1 TMEM106C IGFBP3 MCM5 TOPBP1 SNRPA XBP1 PPP1R3C TP53AIP1 IL1R2 TUBB2A GOLM1 ATRAID H2AZ2 TIMELESS TMCO6 MYO5C RBM14 EFNB3 GABARAPL1 SDR39U1 RFPL1 TAPBPL ZC4H2 BABAM2 PGRMC1 CHMP7 KATNBL1 CNPY3 C8orf33 HYOU1 FANCG DSG1 OGFOD1 CALML4 FANCI NEK2 HERC6 ILF2 DDX11 ARFGAP3 FRAT1 XRCC1 STMN1 ITGB3BP RAB15 ECI1 LAGE3 STEAP3 MTHFD2L BRCA1 NEFH KIF2C RTN3 NHLH2 PACSIN2 PCNA SYNGR3 WDR76 TK1 TDP1 MIA3 NSD2 PATZ1 SAE1 SNUPN ANP32E GTF2H5 RFC5 GPR157 MIS12 C14orf93 MTCL1 UCP2 C5 MYBL2 BUB3 KIF4A NCAPG2 ORC1 ITPR3 PGCKA1 MCC NCAPH DUT FAM13C FER NUDT4 DONSON ARL14 NEMP1 MAGEA8 GCHFR KIF22 C2CD3 PCDHGA9 NUP62 POLA2 PMF1 HSD17B6 CDKN2A CXCR2 ECHDC3 ATAD2 DNMT1 SLC6A4 PSMD6 FEN1 BCL7B PRIM1 MCM6 SLC41A3 CDC6 RADX BABAM1 DPF2 RFC3 WNK1 PHYHIP UMOD MAST4 VKORC1 NUSAP1 MEST RNASEH2A MLF1 MYH9 FN3KRP YBX1 KCNK10 DDX39A GCKR OPHN1 NPY1R RAD51AP1 NUDC RYR1 CCN6 HSPB8 ELL2 NONO SLC22A3 TOR3A AREG MIP DHFR PSMC3IP CWH43 CHAF1B

Column: oncotarget-08-109436-s002.xlsx-LSIL_-_HSIL-Name_1
Caption: effect size < -2, respectively. The list of those DE genes is provided in **Supplementary File 1**
Genes (90): PPP1R3C PLK2 ZNF419 SLC22A3 CWH43 NHLH2 SERPINE2 ZNF135 MAST4 CDHR1 CDA DSG1 PHYHIP ADAM23 FNDC4 AKR1B10 CDK6 FAM13C SOSTDC1 MTCL1 TUBB2A ALDH9A1 WNK1 POLR3G MAB21L4 KATNBL1 ITGB5 SLC12A6 FRMD4B KRT14 GTF2H5 CHL1 KCNK10 MTHFD2L EMP1 HSPB8 SLC6A4 ARL14 PCDHGA9 OPTN HERC6 ITPR2 ECHDC3 PTEN CD47 ADAMTSL4 GSTA4 CCND1 SLC5A1 RREB1 KRT6B GPR157 FERMT1 WNT16 PAK5 IL1R2 CCN6 PSMD6 FMO2 S100A10 MCC TRPS1 NPY1R EFNB3 IL13RA1 CYP7B1 OPHN1 MPPED1 WWC2 MIP MREG CXCR2 OGFOD1 GREB1 UMOD ELL2 AREG LPAR6 ZC4H2 RUFY2 GCKR MAGEA8 FER RFPL1 CYP2J2 TP53AIP1 SNRK LTB4R SEC61A2 SLC24A3

Column: oncotarget-08-109436-s004.xlsx-Cancer_vs_Normal-up-Cell_cycle
Caption: amoebiasis pathway was the unique pathway in Cancer versus CIN group. Table 2 and **Supplementary File 3a and 3b**
Genes (36): SMC1A CDK2 CCNE1 CDC25C CDC7 EP300 E2F1 CDC6 PCNA MCM5 HDAC1 YWHAH HDAC2 MAD2L1 MCM6 CCNB1 ORC2 CDC23 MCM3 CDC20 RAD21 CCNA2 E2F3 ORC5 MCM2 CDKN2C BUB3 SMC3 TFDP2 SMAD2 CDC25A PTTG1 CDK4 CCNB2 RBL1 STAG1

Column: oncotarget-08-109436-s004.xlsx-Cancer_vs_Normal-up-RNA_transport
Caption: amoebiasis pathway was the unique pathway in Cancer versus CIN group. Table 2 and **Supplementary File 3a and 3b**
Genes (26): UPF1 EIF2B2 EIF2S2 UPF2 PAIP1 NXT1 NUP43 NUP58 MAGOH EIF2S3 EIF2B1 NUP42 MAGOHB NUP160 EIF2S1 NUP133 NUP93 NUP155 NXT2 GEMIN2 NCBP1 NUP205 NUP153 SUMO4 NUP107 XPO1

Column: oncotarget-08-109436-s004.xlsx-Cancer_vs_Normal-up-mRNA_surveillance_pathway
Caption: amoebiasis pathway was the unique pathway in Cancer versus CIN group. Table 2 and **Supplementary File 3a and 3b**
Genes (18): GSPT1 PELO UPF1 NXT2 SMG1 PABPN1 CPSF6 MAGOH CPSF7 PPP2R3A NXT1 NCBP1 SMG5 UPF2 CSTF2 NUDT21 MAGOHB PPP2R5E

Column: oncotarget-08-109436-s004.xlsx-Cancer_vs_Normal-up-Small_cell_lung_cancer
Caption: amoebiasis pathway was the unique pathway in Cancer versus CIN group. Table 2 and **Supplementary File 3a and 3b**
Genes (16): E2F1 APAF1 CHUK PIAS2 E2F3 ITGAV CDK2 CDK4 COL4A1 ITGB1 PIK3CD LAMB3 TRAF4 ITGA2 PIAS4 CCNE1

Column: oncotarget-08-109436-s004.xlsx-Cancer_vs_Normal-up-Protein_processing_in_endoplasmic_reticulum
Caption: amoebiasis pathway was the unique pathway in Cancer versus CIN group. Table 2 and **Supplementary File 3a and 3b**
Genes (21): MOGS UBE2D1 SSR3 PDIA4 DNAJA1 EIF2AK1 VCP SEC24A UBQLN2 RPN1 ERO1B DNAJC1 DNAJC10 SEL1L PDIA6 UFD1 MAP3K5 EIF2S1 EIF2AK2 SEC23B NPLOC4

Column: oncotarget-08-109436-s004.xlsx-Cancer_vs_Normal-up-Ribosome_biogenesis_in_eukaryotes
Caption: amoebiasis pathway was the unique pathway in Cancer versus CIN group. Table 2 and **Supplementary File 3a and 3b**
Genes (12): XPO1 LSG1 GTPBP4 RRP7A UTP6 UTP18 NXT2 HEATR1 NOP56 PWP2 NXT1 DKC1

Column: oncotarget-08-109436-s004.xlsx-Cancer_vs_Normal-up-Oocyte_meiosis
Caption: amoebiasis pathway was the unique pathway in Cancer versus CIN group. Table 2 and **Supplementary File 3a and 3b**
Genes (18): CDC20 PPP1CC ITPR3 RPS6KA3 PPP1CA YWHAH CDC23 PPP2R5E ADCY3 CDK2 MAD2L1 PTTG1 CDC25C MAP2K1 CCNB1 CCNB2 PPP3R1 CCNE1

Column: oncotarget-08-109436-s004.xlsx-Cancer_vs_Normal-up-Herpes_simplex_infection
Caption: amoebiasis pathway was the unique pathway in Cancer versus CIN group. Table 2 and **Supplementary File 3a and 3b**
Genes (17): OAS3 IFNGR1 EIF2AK1 OAS2 EIF2S1 PPP1CA EIF2AK2 SRSF7 CDK2 IRF9 TLR2 CHUK IFIH1 SRSF9 FADD PPP1CC TBK1

Column: oncotarget-08-109436-s004.xlsx-Cancer_vs_Normal-up-Pathways_in_cancer
Caption: amoebiasis pathway was the unique pathway in Cancer versus CIN group. Table 2 and **Supplementary File 3a and 3b**
Genes (37): CDK4 BID CCNE1 MMP1 BIRC5 ITGAV FADD CDK2 ITGA2 MAP2K1 SMAD2 TPR LAMB3 HDAC1 PIAS2 DVL3 MMP9 E2F1 E2F3 DAPK1 SLC2A1 HDAC2 CXCL8 CHUK EGLN3 EGLN1 COL4A1 RAC2 PIK3CD STAT5A STK4 EP300 FZD5 CRKL PIAS4 TRAF4 ITGB1

Column: oncotarget-08-109436-s004.xlsx-Cancer_vs_Normal-up-One_carbon_pool_by_folate
Caption: amoebiasis pathway was the unique pathway in Cancer versus CIN group. Table 2 and **Supplementary File 3a and 3b**
Genes (6): GART TYMS SHMT2 MTHFD2 DHFR ATIC

Column: oncotarget-08-109436-s004.xlsx-Cancer_vs_Normal-up-RNA_degradation
Caption: amoebiasis pathway was the unique pathway in Cancer versus CIN group. Table 2 and **Supplementary File 3a and 3b**
Genes (11): PARN LSM4 BTG1 LSM8 CNOT7 EXOSC5 LSM5 DIS3 EDC4 TENT4A LSM6

Column: oncotarget-08-109436-s004.xlsx-Cancer_vs_Normal-up-Notch_signaling_pathway
Caption: amoebiasis pathway was the unique pathway in Cancer versus CIN group. Table 2 and **Supplementary File 3a and 3b**
Genes (9): SNW1 HDAC1 NCSTN EP300 MAML1 ADAM17 HDAC2 JAG2 DVL3

Column: oncotarget-08-109436-s004.xlsx-Cancer_vs_Normal-up-Fanconi_anemia_pathway
Caption: amoebiasis pathway was the unique pathway in Cancer versus CIN group. Table 2 and **Supplementary File 3a and 3b**
Genes (8): BLM RPA3 FANCA FANCE BRCA2 BRIP1 RPA2 MLH1

Column: oncotarget-08-109436-s004.xlsx-Cancer_vs_Normal-up-Measles
Caption: amoebiasis pathway was the unique pathway in Cancer versus CIN group. Table 2 and **Supplementary File 3a and 3b**
Genes (15): TNFSF10 IRF9 EIF2AK1 IFIH1 EIF2S1 TLR2 STAT5A CHUK EIF2AK2 TBK1 TNFRSF10D CCNE1 IRAK1 PIK3CD IFNGR1

Column: oncotarget-08-109436-s004.xlsx-Cancer_vs_Normal-up-p53_signaling_pathway
Caption: amoebiasis pathway was the unique pathway in Cancer versus CIN group. Table 2 and **Supplementary File 3a and 3b**
Genes (11): RRM2 STEAP3 SERPINE1 APAF1 GTSE1 CCNB2 CDK2 CCNE1 BID CDK4 CCNB1

Column: oncotarget-08-109436-s004.xlsx-Cancer_vs_Normal-up-HTLV-I_infection
Caption: amoebiasis pathway was the unique pathway in Cancer versus CIN group. Table 2 and **Supplementary File 3a and 3b**
Genes (24): ETS2 PTTG1 CDC20 PCNA ADCY3 STAT5A EP300 CCNB2 CDC23 PIK3CD SLC2A1 ICAM1 MAD2L1 BUB3 E2F1 E2F3 FZD5 DVL3 MYB DLG1 CDK4 CHUK CD40 SMAD2

Column: oncotarget-08-109436-s004.xlsx-Cancer_vs_Normal-up-Toll-like_receptor_signaling_pathway
Caption: amoebiasis pathway was the unique pathway in Cancer versus CIN group. Table 2 and **Supplementary File 3a and 3b**
Genes (14): MAP2K1 CXCL9 CD40 FADD CD14 PIK3CD CXCL10 LY96 TLR2 CXCL8 TBK1 IRAK1 CXCL11 CHUK

Column: oncotarget-08-109436-s004.xlsx-Cancer_vs_Normal-up-Influenza_A
Caption: amoebiasis pathway was the unique pathway in Cancer versus CIN group. Table 2 and **Supplementary File 3a and 3b**
Genes (15): PIK3CD IFNGR1 TNFRSF10D NXT1 MAP2K1 EIF2AK1 EIF2AK2 TBK1 EIF2S1 TNFSF10 IFIH1 OAS2 OAS3 IRF9 NXT2

Column: oncotarget-08-109436-s004.xlsx-Cancer_vs_Normal-up-Pyrimidine_metabolism
Caption: amoebiasis pathway was the unique pathway in Cancer versus CIN group. Table 2 and **Supplementary File 3a and 3b**
Genes (14): RRM2 TXNRD3 POLA2 POLR2G TYMS POLR3F POLR3E UMPS TK1 POLR3K POLR1B POLR2K POLR2D UCK2

Column: oncotarget-08-109436-s004.xlsx-Cancer_vs_Normal-up-Apoptosis
Caption: amoebiasis pathway was the unique pathway in Cancer versus CIN group. Table 2 and **Supplementary File 3a and 3b**
Genes (12): FADD CHUK DFFB TNFSF10 PIK3CD DFFA IRAK1 IL1A APAF1 BID TNFRSF10D PPP3R1

Column: oncotarget-08-109436-s004.xlsx-CIN_vs_Normal-up-Cell_cycle
Caption: amoebiasis pathway was the unique pathway in Cancer versus CIN group. Table 2 and **Supplementary File 3a and 3b**
Genes (31): MCM6 STAG1 PRKDC MAD2L1 CDC7 RAD21 PTTG1 TFDP2 MCM3 HDAC2 CCNB1 CCNE1 SMC1A PCNA MCM5 HDAC1 CDC25A BUB3 CDK4 SMC3 CDC6 CDC25C CDC20 CDC23 CCNA2 RBL1 ORC5 E2F3 CDKN2C MCM2 CCNB2

Column: oncotarget-08-109436-s004.xlsx-CIN_vs_Normal-up-One_carbon_pool_by_folate
Caption: amoebiasis pathway was the unique pathway in Cancer versus CIN group. Table 2 and **Supplementary File 3a and 3b**
Genes (6): SHMT2 TYMS MTHFD2 DHFR GART MTR

Column: oncotarget-08-109436-s004.xlsx-CIN_vs_Normal-up-RNA_transport
Caption: amoebiasis pathway was the unique pathway in Cancer versus CIN group. Table 2 and **Supplementary File 3a and 3b**
Genes (14): NUP155 EIF2S2 NUP43 MAGOH NUP107 MAGOHB XPO1 NUP133 PAIP1 NXT2 UPF2 NCBP1 NUP42 NUP160

Column: oncotarget-08-109436-s004.xlsx-CIN_vs_Normal-up-mRNA_surveillance_pathway
Caption: amoebiasis pathway was the unique pathway in Cancer versus CIN group. Table 2 and **Supplementary File 3a and 3b**
Genes (9): CSTF2 NUDT21 CPSF6 MAGOHB MAGOH UPF2 NXT2 CSTF2T NCBP1

Column: oncotarget-08-109436-s004.xlsx-CIN_vs_Normal-up-Pyrimidine_metabolism
Caption: amoebiasis pathway was the unique pathway in Cancer versus CIN group. Table 2 and **Supplementary File 3a and 3b**
Genes (10): TYMS POLR2D POLR2K TXNRD1 UMPS TK1 CTPS2 RRM2 UCK2 POLA2

Column: oncotarget-08-109436-s004.xlsx-CIN_vs_Normal-up-p53_signaling_pathway
Caption: amoebiasis pathway was the unique pathway in Cancer versus CIN group. Table 2 and **Supplementary File 3a and 3b**
Genes (8): APAF1 GTSE1 RRM2 CCNE1 CDK4 CCNB2 BID CCNB1

Column: oncotarget-08-109436-s004.xlsx-CIN_vs_Normal-up-Fanconi_anemia_pathway
Caption: amoebiasis pathway was the unique pathway in Cancer versus CIN group. Table 2 and **Supplementary File 3a and 3b**
Genes (6): BRIP1 RPA3 BLM FANCA FANCE RPA2

Column: oncotarget-08-109436-s004.xlsx-CIN_vs_Normal-up-Ribosome_biogenesis_in_eukaryotes
Caption: amoebiasis pathway was the unique pathway in Cancer versus CIN group. Table 2 and **Supplementary File 3a and 3b**
Genes (7): NOP56 LSG1 HEATR1 NXT2 XPO1 DKC1 MPHOSPH10

Column: oncotarget-08-109436-s004.xlsx-CIN_vs_Normal-up-Oocyte_meiosis
Caption: amoebiasis pathway was the unique pathway in Cancer versus CIN group. Table 2 and **Supplementary File 3a and 3b**
Genes (10): CCNE1 RPS6KA3 CCNB1 CDC23 CCNB2 MAD2L1 CDC20 PPP1CC CDC25C PTTG1

Column: oncotarget-08-109436-s004.xlsx-CIN_vs_Normal-up-HTLV-I_infection
Caption: amoebiasis pathway was the unique pathway in Cancer versus CIN group. Table 2 and **Supplementary File 3a and 3b**
Genes (14): IL2RB PTTG1 PCNA BUB3 CCNB2 E2F3 CDK4 XBP1 ATF2 MAD2L1 MYB CDC23 CHUK CDC20

Column: oncotarget-08-109436-s004.xlsx-Cancer_vs_CIN-up-Cell_cycle
Caption: amoebiasis pathway was the unique pathway in Cancer versus CIN group. Table 2 and **Supplementary File 3a and 3b**
Genes (14): E2F3 E2F1 RBL1 CDC23 RAD21 ABL1 CREBBP WEE1 MAD2L1 PRKDC CDK2 MCM3 BUB3 ORC2

Column: oncotarget-08-109436-s004.xlsx-Cancer_vs_CIN-up-mRNA_surveillance_pathway
Caption: amoebiasis pathway was the unique pathway in Cancer versus CIN group. Table 2 and **Supplementary File 3a and 3b**
Genes (9): PPP2R5E SMG1 MAGOHB NCBP1 UPF2 GSPT1 CPSF6 PPP2R2D CPSF7

Column: oncotarget-08-109436-s004.xlsx-Cancer_vs_CIN-up-Pathways_in_cancer
Caption: amoebiasis pathway was the unique pathway in Cancer versus CIN group. Table 2 and **Supplementary File 3a and 3b**
Genes (16): E2F3 E2F1 ITGB1 MAP2K1 CRKL CXCL8 ETS1 CBL WNT11 ABL1 FZD7 STK4 PIAS2 TCF7L1 CREBBP CDK2

Column: oncotarget-08-109436-s004.xlsx-Cancer_vs_CIN-up-RNA_transport
Caption: amoebiasis pathway was the unique pathway in Cancer versus CIN group. Table 2 and **Supplementary File 3a and 3b**
Genes (9): UPF2 MAGOHB GEMIN2 NUP153 NUP160 NUP205 NUP155 NCBP1 EIF2S2

Column: oncotarget-08-109436-s004.xlsx-HSIL_-_LSIL-up-Cell_cycle
Caption: amoebiasis pathway was the unique pathway in Cancer versus CIN group. Table 2 and **Supplementary File 3a and 3b**
Genes (12): MCM2 CDC7 BUB3 PRKDC MCM3 CDKN2C CDC20 CDC6 CDK4 PCNA MCM6 MCM5

Column: oncotarget-08-109436-s004.xlsx-Cancer_vs_Normal-down-Phototransduction
Caption: amoebiasis pathway was the unique pathway in Cancer versus CIN group. Table 2 and **Supplementary File 3a and 3b**
Genes (8): ARRB1 CALML3 GNAT2 GNAT1 RHO RCVRN GUCY2D GUCA1B

Column: oncotarget-08-109436-s004.xlsx-Cancer_vs_Normal-down-Focal_adhesion
Caption: amoebiasis pathway was the unique pathway in Cancer versus CIN group. Table 2 and **Supplementary File 3a and 3b**
Genes (26): PARVA VTN ILK CCND2 VWF KDR COL5A3 ACTN2 VEGFD JUN PIK3R2 LAMA2 ITGA7 HGF ITGB5 CAV1 PDGFRA CCND1 SHC2 PDGFD ITGA8 RELN SHC3 MAPK3 CAV3 PDGFRB

Column: oncotarget-08-109436-s004.xlsx-Cancer_vs_Normal-down-Calcium_signaling_pathway
Caption: amoebiasis pathway was the unique pathway in Cancer versus CIN group. Table 2 and **Supplementary File 3a and 3b**
Genes (23): GRPR PDGFRA GNA14 CALML3 HTR2A ITPR2 ERBB4 EDNRB GNAL ADRB2 TNNC2 CACNA1H HTR5A ADRA1A HTR2B PDGFRB TACR3 CCKBR BDKRB1 ADCY2 ADRA1D ATP2B2 TACR1

Column: oncotarget-08-109436-s004.xlsx-Cancer_vs_Normal-down-Melanoma
Caption: amoebiasis pathway was the unique pathway in Cancer versus CIN group. Table 2 and **Supplementary File 3a and 3b**
Genes (12): HGF PIK3R2 FGF4 PDGFD FGF18 PDGFRB MAP2K2 PDGFRA FGF5 CCND1 FGF9 MAPK3

Column: oncotarget-08-109436-s004.xlsx-Cancer_vs_Normal-down-Wnt_signaling_pathway
Caption: amoebiasis pathway was the unique pathway in Cancer versus CIN group. Table 2 and **Supplementary File 3a and 3b**
Genes (19): WNT4 SFRP4 WNT6 WIF1 PPP2R5A FZD4 CCND2 SFRP5 CCND1 BTRC FZD1 PPP2R1A DKK1 DKK2 PPP2R1B WNT10B SFRP1 JUN DVL2

Column: oncotarget-08-109436-s004.xlsx-Cancer_vs_Normal-down-Circadian_rhythm_-_mammal
Caption: amoebiasis pathway was the unique pathway in Cancer versus CIN group. Table 2 and **Supplementary File 3a and 3b**
Genes (6): PER1 CLOCK BHLHE41 RORB NPAS2 BTRC

Column: oncotarget-08-109436-s004.xlsx-Cancer_vs_Normal-down-Basal_cell_carcinoma
Caption: amoebiasis pathway was the unique pathway in Cancer versus CIN group. Table 2 and **Supplementary File 3a and 3b**
Genes (9): WNT6 BMP4 WNT4 PTCH1 FZD4 DVL2 FZD1 WNT10B SHH

Column: oncotarget-08-109436-s004.xlsx-Cancer_vs_Normal-down-Hedgehog_signaling_pathway
Caption: amoebiasis pathway was the unique pathway in Cancer versus CIN group. Table 2 and **Supplementary File 3a and 3b**
Genes (10): BTRC WNT6 PTCH1 BMP8A SHH IHH BMP4 SMO WNT10B WNT4

Column: oncotarget-08-109436-s004.xlsx-Cancer_vs_Normal-down-Serotonergic_synapse
Caption: amoebiasis pathway was the unique pathway in Cancer versus CIN group. Table 2 and **Supplementary File 3a and 3b**
Genes (13): HTR1E PLA2G6 HTR5A GNG7 MAPK3 HTR1B HTR2A HTR2B DUSP1 GNAO1 ITPR2 GNG11 GNG3

Column: oncotarget-08-109436-s004.xlsx-Cancer_vs_Normal-down-Gap_junction
Caption: amoebiasis pathway was the unique pathway in Cancer versus CIN group. Table 2 and **Supplementary File 3a and 3b**
Genes (13): PDGFRB HTR2A MAP2K2 GJA1 ADCY2 GUCY1A2 MAPK3 ITPR2 TUBB2A PDGFRA HTR2B TUBA1A PDGFD

Column: oncotarget-08-109436-s004.xlsx-Cancer_vs_Normal-down-Aldosterone-regulated_sodium_reabsorption
Caption: amoebiasis pathway was the unique pathway in Cancer versus CIN group. Table 2 and **Supplementary File 3a and 3b**
Genes (7): IRS1 IRS4 SGK1 PIK3R2 NR3C2 SCNN1A SCNN1G

Column: oncotarget-08-109436-s004.xlsx-Cancer_vs_Normal-down-Linoleic_acid_metabolism
Caption: amoebiasis pathway was the unique pathway in Cancer versus CIN group. Table 2 and **Supplementary File 3a and 3b**
Genes (6): CYP1A2 CYP3A4 CYP3A5 CYP2C18 CYP2C19 PLA2G6

Column: oncotarget-08-109436-s004.xlsx-Cancer_vs_Normal-down-Melanogenesis
Caption: amoebiasis pathway was the unique pathway in Cancer versus CIN group. Table 2 and **Supplementary File 3a and 3b**
Genes (13): FZD4 ADCY2 CALML3 WNT4 GNAO1 MITF DVL2 MAP2K2 WNT6 WNT10B EDNRB MAPK3 FZD1

Column: oncotarget-08-109436-s004.xlsx-Cancer_vs_Normal-down-Salivary_secretion
Caption: amoebiasis pathway was the unique pathway in Cancer versus CIN group. Table 2 and **Supplementary File 3a and 3b**
Genes (8): ADRA1A ADRB2 ADRA1D GUCY1A2 CALML3 ADCY2 ITPR2 VAMP2

Column: oncotarget-08-109436-s004.xlsx-Cancer_vs_Normal-down-Dopaminergic_synapse
Caption: amoebiasis pathway was the unique pathway in Cancer versus CIN group. Table 2 and **Supplementary File 3a and 3b**
Genes (15): KIF5A GNG7 PPP2R5A GNG11 ITPR2 GNG3 FOS DRD4 PPP2R1A PPP2R1B GNAL CALML3 GNAO1 CLOCK GRIA1

Column: oncotarget-08-109436-s004.xlsx-CIN_vs_Normal-down-Hedgehog_signaling_pathway
Caption: amoebiasis pathway was the unique pathway in Cancer versus CIN group. Table 2 and **Supplementary File 3a and 3b**
Genes (5): BMP4 SMO WNT6 CSNK1E IHH

Column: oncotarget-08-109436-s004.xlsx-CIN_vs_Normal-down-Wnt_signaling_pathway
Caption: amoebiasis pathway was the unique pathway in Cancer versus CIN group. Table 2 and **Supplementary File 3a and 3b**
Genes (8): CCND2 DVL1 CSNK1E FZD7 WNT6 DKK2 CCND1 CER1

Column: oncotarget-08-109436-s004.xlsx-CIN_vs_Normal-down-Prostate_cancer
Caption: amoebiasis pathway was the unique pathway in Cancer versus CIN group. Table 2 and **Supplementary File 3a and 3b**
Genes (6): PDGFB AR CCND1 PIK3R2 PDGFD TGFA

Column: oncotarget-08-109436-s004.xlsx-CIN_vs_Normal-down-Melanoma
Caption: amoebiasis pathway was the unique pathway in Cancer versus CIN group. Table 2 and **Supplementary File 3a and 3b**
Genes (5): PIK3R2 FGF4 CCND1 PDGFB PDGFD

Column: oncotarget-08-109436-s004.xlsx-CIN_vs_Normal-down-Pathways_in_cancer
Caption: amoebiasis pathway was the unique pathway in Cancer versus CIN group. Table 2 and **Supplementary File 3a and 3b**
Genes (12): TGFA CCND1 AR PDGFB SMO PIK3R2 DVL1 WNT6 FGF4 CCDC6 BMP4 FZD7

Column: oncotarget-08-109436-s004.xlsx-CIN_vs_Normal-down-Focal_adhesion
Caption: amoebiasis pathway was the unique pathway in Cancer versus CIN group. Table 2 and **Supplementary File 3a and 3b**
Genes (8): PDGFB ITGB5 COL5A3 CCND2 CCND1 PIK3R2 PDGFD CAV3

Column: oncotarget-08-109436-s004.xlsx-CIN_vs_Normal-down-Insulin_signaling_pathway
Caption: amoebiasis pathway was the unique pathway in Cancer versus CIN group. Table 2 and **Supplementary File 3a and 3b**
Genes (6): GYS2 PPP1R3C PIK3R2 IRS1 PYGB PDE3A

Column: oncotarget-08-109436-s004.xlsx-Cancer_vs_CIN-down-Amoebiasis
Caption: amoebiasis pathway was the unique pathway in Cancer versus CIN group. Table 2 and **Supplementary File 3a and 3b**
Genes (7): GNAL SERPINB3 RELA GNA15 SERPINB4 IL1R2 HSPB1

Column: oncotarget-08-109436.nxml--Gene_code
Caption: CxCa. Their corresponding functions were extracted, and known functions in CxCa were reviewed (Table **4**)  Reported genes in the two previous literatures on CxCa and their related functionsCIN-NormalcyBRCA1BUB1CDK1DBF4ECT2FBXO5FOXM1KIF14KIF23MAD2L1MELKNETO2DKC1LSG1*NUP155POLR2HPRKCIRAD1RFC4*ZNF473*
Genes (17): ECT2 KIF14 MAD2L1 FBXO5 DBF4 BUB1 FOXM1 BRCA1 MELK POLR2H NUP155 NETO2 RAD1 CDK1 PRKCI DKC1 KIF23
